Paper: PMC9030187
Source: Rummagene, which extracts columns of genes from supplementary tables. Genes are given as human symbols even where the study used another organism, and not in the table's order.

Column: biosensors-12-00244.nxml--Biomarker
Caption: inflammatory biomarkers detection are discussed and their main features are compared and summarized in **Table 3**  Summary of optical biosensors assisted with GDMs for detection of inflammatory disease biomarkersIgGCRPIL-6IFN-γcTnIBNPIL-4 (chicken)IL-5
Genes (5): TNNI3 CRP IL5 IL6 NPPB
